Gene lists read by software from the paper's tables and supplementary files (Rummagene). Names were converted to human gene symbols, whatever the organism studied; row order is not kept.

Genes (18): PINK1, MAPT, SNCA, VPS35, ATP13A2, CHCHD2, FBXO7, SPR, TH, SLC6A3, PRKN, ATP7B, LRRK2, PRKRA, GCH1, PARK7, DNAJC6, DCTN1
Column: MDS-40-1297-s001.docx-0-Gene

Paper: PMC12273615
